Paper: PMC11876333
Gene lists read by software from the paper's tables and supplementary files (Rummagene). Names were converted to human gene symbols, whatever the organism studied; row order is not kept.

Column: 41467_2025_57405_MOESM3_ESM.xlsx-BIOID-all-ENSG
Genes (1033): AAK1, AARS1, ABCC1, ABCD3, ABCF2, ABCF3, ABHD12, ABR, ACACB, ACBD3, ACBD5, ACO1, ACSL3, ACSL4, ACTN4, ADCY9, ADD1, ADD3, AFDN, AFG3L2, AGFG1, AHNAK, AHNAK2, AHSA1, AIG1, AKAP1, AKAP11, AKAP12, ALDH3A2, ALDOA, ALG13, AMFR, ANKHD1, ANKLE2, ANKMY2, ANKRD13A, ANKRD17, ANKS1A, ANO10, ANO6, ANO8, ANXA1, ANXA2, ANXA5, ANXA6, AP1G1, AP3B1, AP3D1, AP4E1, APBB1, APBB2, AREL1, ARF4, ARF5, ARFGAP1, ARFGAP2, ARFGAP3, ARFGEF1, ARFGEF2, ARFIP1, ARFIP2, ARG1, ARGLU1, ARHGAP1, ARHGAP12, ARHGAP21, ARHGAP31, ARHGAP35, ARHGDIA, ARHGEF10, ARHGEF12, ARL3, ARL6IP4, ARL6IP5, ARMC10, ARPC2, ASAP1, ASPH, ATAD1, ATG2A, ATG2B, ATG3, ATL1, ATL3, ATP13A1, ATP13A3, ATP1A1, ATP2A2, ATP2B1, ATP2B4, ATP2C1, ATP5F1A, ATP5F1B, ATP6AP2, ATP6V1A, ATP6V1B2, ATPAF1, ATXN2L, AUP1, AVL9, BAG3, BASP1, BCAP29, BCAR1, BCL2L13, BET1, BET1L, BICC1, BICD2, BIRC6, BLMH, BLTP3B, BNIP3, BNIP3L, BSDC1, BUB1B, BZW1, C1orf94, C2CD2, C2CD2L, CACTIN, CACYBP, CALD1, CALR, CALU, CAMK4, CAMLG, CAMSAP1, CAMSAP2, CANT1, CANX, CAP1, CAPG, CAPN2, CAPZA1, CAPZB, CARMIL1, CAST, CAV1, CBL, CCDC25, CCDC43, CCDC47, CCDC50, CCPG1, CCT2, CCT3, CCT6A, CCT8, CD2AP, CD44, CDC37, CDK5RAP3, CDKAL1, CDV3, CELF1, CEND1, CEP170, CEP192, CERS6, CFAP36, CFL1, CHMP2B, CHMP4B, CHMP5, CHMP7, CHORDC1, CHP1, CHPT1, CIAPIN1, CIP2A, CISD1, CISD2, CKAP4, CKAP5, CLCC1, CLCN2, CLCN7, CLGN, CLIC4, CLINT1, CLMN, CLPTM1, CNN2, CNN3, CNOT12, COG4, COPA, COPB1, COPB2, COPG1, COPRS, CORO1B, CORO1C, CPD, CPNE3, CPSF3, CPT1A, CRK, CRKL, CRYBG1, CRYBG3, CSDE1, CSE1L, CSPG4, CSRP1, CSTF2T, CSTPP1, CTNND1, CTPS1, CTTN, CYB5A, CYB5B, CYB5R1, CYB5R3, CYLD, CYP51A1, DAB2, DBNL, DCBLD2, DCD, DDHD2, DDR2, DDRGK1, DDX46, DENND4C, DHCR7, DHRS7, DHX29, DIP2A, DLG1, DLG5, DLGAP5, DNAJA1, DNAJA2, DNAJB1, DNAJB12, DNAJC1, DNAJC13, DNAJC16, DNM1L, DNMBP, DOCK10, DOCK7, DOK1, DPY19L1, DPYSL2, DPYSL3, DPYSL4, DSC1, DSG1, DSP, DST, DVL1, DVL2, DVL3, DYNC1H1, ECPAS, EEF1A1, EEF1G, EEF2, EFHD2, EFL1, EGFR, EGLN1, EHBP1, EHBP1L1, EHD1, EI24, EIF2A, EIF2AK3, EIF2B2, EIF3A, EIF4B, EIF4ENIF1, EIF4G1, EIF4G2, EIF4G3, EIF5, EIF5B, ELOC, ELOVL5, ELP4, EMC7, EMC8, ENO1, ENTR1, EPB41, EPB41L1, EPB41L2, EPG5, EPHA2, EPS15, EPS15L1, ERBIN, ERC1, ERCC6L, ERGIC1, ERRFI1, ESYT1, ESYT2, ETF1, ETFA, ETFB, EXOC4, EXOC5, EZR, FABP5, FAF2, FAM114A1, FAM114A2, FAM177A1, FAM91A1, FASN, FBXL4, FDFT1, FERMT2, FHOD1, FKBP8, FLNB, FLNC, FNDC3A, FNDC3B, FUBP3, G3BP1, GAK, GANAB, GAPDH, GAPVD1, GBA2, GBF1, GCC1, GCN1, GEMIN5, GFPT2, GGA3, GGT7, GIGYF2, GJA1, GMPS, GOLGA3, GOLGA5, GOPC, GORAB, GORASP2, GOSR1, GPAT3, GPAT4, GRAMD1B, GSDME, GSPT1, GYG1, H1-5, HAUS6, HBS1L, HDGFL2, HDLBP, HERC1, HERPUD1, HGS, HK1, HK2, HLCS, HM13, HMGB1, HMGCR, HMOX1, HMOX2, HNRNPF, HNRNPK, HNRNPU, HS1BP3, HSP90AA1, HSP90AB1, HSP90B1, HSPA5, HSPA8, HSPA9, HSPB1, HSPD1, HSPH1, HUWE1, IARS2, IDH1, IFIT5, IGBP1, IGF2BP2, IGF2R, INF2, INPP5F, INPPL1, IP6K1, IPO5, IPO7, ITGB1, ITPR1, ITPR3, ITPRIP, IVL, JMJD1C, JPT1, JPT2, KANK2, KCNMA1, KEAP1, KHSRP, KIAA1217, KIDINS220, KIF13A, KIF13B, KIF15, KIF1B, KIF3B, KIF5B, KPNB1, KPRP, KTN1, KYNU, LARP1, LASP1, LBR, LDHA, LDHB, LEMD3, LIMA1, LIMD1, LIMS1, LMAN1, LNPEP, LNPK, LPCAT1, LPP, LPXN, LRBA, LRP1, LRP8, LRRC59, LRRFIP1, LSG1, LTAP1, LUC7L3, LYPLA2, LYSMD3, LYZ, LZTS2, MACF1, MACO1, MAGED2, MAP1A, MAP1B, MAP4, MAP4K4, MAP4K5, MAP7D1, MAP7D3, MAPRE1, MAPRE2, MAVS, MBOAT2, MCAM, MCCC1, MCTP2, MEAK7, MFF, MFHAS1, MIA3, MICAL2, MICAL3, MICALL1, MIEF1, MIGA2, MLPH, MOB3A, MON2, MOSPD2, MRTFB, MSN, MTDH, MTFR1, MTFR2, MTHFD1, MTMR6, MVP, MXRA7, MYH9, MYLK, MYO1B, MYO1E, MYO5A, MYO9B, MYOF, N4BP1, NAA50, NACA, NAMPT, NANS, NAP1L1, NAP1L4, NBAS, NBR1, NCCRP1, NCK1, NCK2, NDC1, NDRG1, NDRG3, NECTIN2, NECTIN3, NEK9, NELFCD, NFXL1, NIBAN1, NIBAN2, NME1-NME2, NMT1, NOLC1, NONO, NPLOC4, NR3C1, NRBF2, NSFL1C, NUCB2, NUCLEOLIN, NUDC, NUDCD3, NUDT5, NUMB, NUMBL, NUP153, NUP155, NUP214, NUP98, OCIAD1, OCIAD2, OCRL, ODR4, OGA, OSBP, OSBPL11, OSBPL2, OSBPL3, OSBPL5, OSBPL6, OSBPL8, OSBPL9, OTUD4, OXSR1, P4HB, PA2G4, PACS1, PAICS, PAK2, PAK4, PALMD, PARP4, PATL1, PBXIP1, PC, PCBP1, PCBP2, PCCA, PCMT1, PCNP, PCYT1A, PDAP1, PDCD5, PDCD6IP, PDCL, PDIA3, PDIA4, PDIA6, PDLIM1, PDLIM5, PDLIM7, PDXDC1, PDZD8, PDZRN3, PEA15, PEBP1, PEX1, PEX13, PEX14, PEX16, PEX3, PFKP, PFN1, PFN2, PGRMC1, PGRMC2, PHACTR4, PICALM, PIGB, PIGU, PIP4K2A, PITPNM1, PJA1, PJA2, PKD2, PKM, PKMYT1, PKP1, PLA2G4A, PLEKHA5, PLIN3, PLOD2, POR, PPFIBP1, PPIB, PPP1R2, PPP1R37, PPP2R3A, PPP6R1, PPP6R3, PRAF2, PRDX1, PRDX6, PREB, PRKAR2A, PRKDC, PRMT7, PRPF38B, PRPF40A, PRRC2C, PSD3, PSMC1, PSMC2, PSMD1, PSMD12, PSMD2, PSMD3, PSMD4, PSMD8, PTDSS1, PTK2, PTPN1, PTPN11, PTPN12, PTPN2, PTPN23, PUM1, PXN, R3HDM1, R3HDM2, RAB11FIP5, RAB1A, RAB27A, RAB27B, RAB29, RAB32, RAB3B, RAB3GAP1, RAB3GAP2, RAB7A, RABGAP1L, RABL3, RAI14, RAN, RANBP2, RANBP3, RANBP6, RANGAP1, RAPH1, RARS1, RASA1, RBM26, RBM39, RBMS1, RC3H2, RCN1, RDX, REEP4, REEP5, RER1, RETREG1, RETREG2, RHOA, RHOT2, RIC8A, RIN1, RINT1, RIPK1, RIPK2, RMDN3, RNF121, RNF185, RNF213, ROCK1, RPAP3, RPL13, RPL13A, RPL14, RPL15, RPL18, RPL18A, RPL19, RPL23A, RPL27, RPL27A, RPL28, RPL29, RPL3, RPL31, RPL34, RPL35A, RPL4, RPL5, RPL6, RPL7, RPL8, RPN1, RPS13, RPS14, RPS19, RPS2, RPS23, RPS26, RPS3A, RPS5, RPS6, RPS6KA3, RPS8, RRBP1, RSRC1, RSRC2, RTN1, RTN3, RTN4, RUFY1, RUSF1, RUVBL1, S100A10, S100A11, SAAL1, SACK1G, SAP30BP, SAR1A, SAR1B, SBSN, SCD5, SCFD1, SCYL1, SCYL2, SCYL3, SDCBP, SEC16A, SEC23IP, SEC24A, SEC24B, SEC24D, SEC31A, SEC61A1, SEC62, SEC63, SELENOS, SENP2, SEPTIN2, SEPTIN7, SERBP1, SERPINB12, SERPINH1, SGMS1, SGSM3, SGTA, SH3BP5L, SH3D19, SH3GL1, SH3KBP1, SH3PXD2B, SH3RF1, SHB, SHCBP1, SIN3B, SIPA1L3, SIRT2, SLAIN2, SLC12A2, SLC12A4, SLC16A3, SLC1A5, SLC25A46, SLC27A4, SLC30A6, SLC30A7, SLC33A1, SLC38A1, SLC39A14, SLC3A2, SLC4A2, SLC4A7, SLC6A15, SLC6A6, SLC75A1, SLC9A1, SLK, SMAP1, SMAP2, SMCR8, SMIM12, SMPD2, SMPD4, SNAP29, SND1, SNX1, SNX13, SNX14, SNX19, SNX2, SNX29, SNX3, SNX6, SNX9, SOAT1, SPAG9, SPART, SPCS1, SPCS2, SPDL1, SPEG, SPRR1A, SPTLC1, SPTLC3, SQSTM1, SRP54, SRP68, SRP72, SRPRA, SRPRB, SRRM2, SRSF1, SRSF2, SRSF3, SRSF6, SRSF7, SSH3, ST13, STAM2, STAMBP, STAT1, STAT2, STAT3, STBD1, STEAP3, STIM1, STIM2, STIP1, STK38, STMN1, STRAP, STT3B, STX10, STX5, STX8, STXBP5, SUB1, SUGT1, SWAP70, SYAP1, SYNE3, SYNJ1, SYNJ2, SYTL4, SYVN1, TAB2, TACC1, TAGLN2, TANC1, TANGO6, TAOK2, TAOK3, TAPT1, TARDBP, TBC1D10B, TBC1D15, TBC1D20, TBC1D23, TBC1D2B, TBC1D4, TBC1D5, TBC1D8, TBC1D8B, TCHP, TCOF1, TCP1, TDRKH, TECR, TEX264, TF, TGM1, TGM3, TGOLN2, TIMMDC1, TIPRL, TJP1, TJP2, TKT, TLN1, TLN2, TMCO1, TMCO4, TMED8, TMEM115, TMEM131, TMEM161A, TMEM209, TMEM214, TMEM263, TMEM43, TMEM87A, TMEM87B, TMF1, TMOD3, TMPO, TMSB4X, TMX1, TMX3, TMX4, TNIP1, TNPO2, TNRC6A, TNRC6B, TNS3, TOMM34, TOMM70, TOR1AIP1, TOR1AIP2, TP53BP2, TPD52L2, TPR, TPT1, TRAM1, TRAM2, TRAPPC8, TRIM13, TRIM25, TRIM4, TRIO, TRIP11, TRIP12, TRIP6, TRIR, TTC1, TUBA4A, TUBB4B, TUFM, TWF1, TWF2, TXN, TXNDC9, TYW1, U2AF1, U2AF2, UBAP1, UBAP2, UBAP2L, UBE2J1, UBE2M, UBE2O, UBE3A, UBFD1, UBIAD1, UBQLN1, UBQLN4, UBR4, UBXN4, UFL1, UGT8, UNC13B, UNC45A, UNC93B1, USE1, USO1, USP14, USP15, USP20, USP24, USP30, USP32, USP33, USP47, USP54, USP8, UTRN, VAMP3, VANGL1, VAPA, VAPB, VAT1, VAT1L, VCL, VCP, VCPIP1, VEZT, VIM, VKORC1L1, VMA22, VMP1, VPS13A, VPS13B, VPS13C, VPS13D, VPS33B, VPS45, VRK2, WARS1, WASHC2A, WDR41, WDR44, WFS1, WIPI1, WIPI2, WLS, WWOX, XIAP, XPO1, XRN1, YBX1, YIF1A, YKT6, YTHDF1, YTHDF2, YWHAB, YWHAE, YWHAQ, YWHAZ, ZC3H15, ZC3H4, ZC3H7A, ZC3HAV1, ZDHHC13, ZFPL1, ZFYVE16, ZRANB2, ZYX

Column: 41467_2025_57405_MOESM3_ESM.xlsx-BIOID-all-Gene_names
Genes (1066): AAK1, AARS1, ABCC1, ABCD3, ABCF2, ABCF3, ABHD12, ABR, ACACA, ACACB, ACBD3, ACBD5, ACO1, ACSL3, ACSL4, ACTN4, ADCY9, ADD1, ADD3, AFDN, AFG3L2, AGFG1, AHNAK, AHNAK2, AHSA1, AIG1, AKAP1, AKAP11, AKAP12, ALDH3A2, ALDOA, ALG13, AMFR, ANKHD1, ANKLE2, ANKMY2, ANKRD13A, ANKRD17, ANKS1A, ANO10, ANO6, ANO8, ANXA1, ANXA5, ANXA6, AP1G1, AP3B1, AP3D1, AP4E1, APBB1, APBB2, ARCN1, AREL1, ARF4, ARF5, ARFGAP1, ARFGAP2, ARFGAP3, ARFGEF1, ARFGEF2, ARFIP1, ARFIP2, ARG1, ARGLU1, ARHGAP1, ARHGAP12, ARHGAP21, ARHGAP31, ARHGAP35, ARHGDIA, ARHGEF10, ARHGEF12, ARL3, ARL6IP4, ARL6IP5, ARMC10, ARMCX1, ARMCX2, ARMCX3, ARPC2, ASAP1, ASPH, ATAD1, ATG2A, ATG2B, ATG3, ATL1, ATL3, ATP13A1, ATP13A3, ATP1A1, ATP2A2, ATP2B1, ATP2B4, ATP2C1, ATP5F1A, ATP5F1B, ATP6AP2, ATP6V1A, ATP6V1B2, ATPAF1, ATXN2L, AUP1, AVL9, BAG3, BASP1, BCAP29, BCAP31, BCAR1, BCL2L13, BET1L, BICC1, BICD2, BIRC6, BLMH, BLTP3B, BNIP3, BNIP3L, BSDC1, BUB1B, BZW1, C1orf94, C2CD2, C2CD2L, CACTIN, CACYBP, CALD1, CALR, CALU, CAMK4, CAMLG, CAMSAP1, CAMSAP2, CANT1, CANX, CAP1, CAPG, CAPN2, CAPZA1, CAPZB, CARMIL1, CAST, CAV1, CBL, CCDC25, CCDC43, CCDC47, CCDC50, CCPG1, CCT2, CCT3, CCT6A, CCT8, CD2AP, CD44, CDC37, CDCA3, CDK5RAP3, CDKAL1, CDV3, CELF1, CEND1, CEP170, CEP192, CERS6, CFAP36, CFL1, CHMP2B, CHMP4B, CHMP5, CHMP7, CHORDC1, CHP1, CHPT1, CIAPIN1, CIP2A, CISD1, CISD2, CKAP4, CKAP5, CLCC1, CLCN2, CLCN7, CLGN, CLIC1, CLIC4, CLINT1, CLMN, CLPTM1, CNN2, CNN3, CNOT12, COG4, COPA, COPB1, COPB2, COPG1, COPG2, COPRS, CORO1B, CORO1C, CPD, CPNE3, CPSF3, CPT1A, CRK, CRKL, CRYBG3, CSDE1, CSE1L, CSPG4, CSRP1, CSTF2T, CSTPP1, CTNND1, CTPS1, CTTN, CUX1, CWC25, CYB5A, CYB5B, CYB5R1, CYB5R3, CYLD, CYP51A1, DAB2, DBNL, DCBLD2, DCD, DDHD2, DDR2, DDRGK1, DDX46, DENND4C, DHCR7, DHRS7, DHX29, DIP2A, DLG1, DLG5, DLGAP5, DNAJA1, DNAJA2, DNAJB1, DNAJB12, DNAJC1, DNAJC13, DNAJC16, DNAJC7, DNM1L, DNMBP, DOCK10, DOCK7, DOK1, DPY19L1, DPYSL2, DPYSL3, DPYSL4, DSC1, DSG1, DSP, DST, DVL2, DVL3, DYNC1H1, EEF1G, EEF2, EFHD2, EGFR, EGLN1, EHBP1, EHBP1L1, EHD1, EI24, EIF2A, EIF2AK3, EIF2B2, EIF3A, EIF4B, EIF4ENIF1, EIF4G1, EIF4G2, EIF4G3, EIF4H, EIF5, EIF5B, ELOC, ELOVL5, ELP4, EMC7, EMC8, EMD, ENO1, ENTR1, EPB41, EPB41L1, EPB41L2, EPG5, EPHA2, EPS15, EPS15L1, ERBIN, ERC1, ERCC6L, ERGIC1, ERRFI1, ESYT1, ESYT2, ETF1, ETFA, ETFB, EXOC4, EXOC5, EZR, FABP5, FAF2, FAM114A1, FAM114A2, FAM177A1, FAM91A1, FASN, FBXL4, FDFT1, FERMT2, FHOD1, FKBP8, FLNA, FLNB, FLNC, FNDC3A, FNDC3B, FUBP3, FUNDC2, G3BP1, G6PD, GAK, GANAB, GAPDH, GAPVD1, GBA2, GBF1, GCC1, GCN1, GEMIN5, GFPT2, GGA3, GGT7, GIGYF2, GJA1, GMPS, GOLGA3, GOLGA5, GOPC, GORAB, GORASP2, GOSR1, GOSR2, GPAT4, GSDME, GSPT1, GYG1, H1-5, HAUS6, HBS1L, HCFC1, HDGFL2, HDLBP, HERC1, HERPUD1, HGS, HK1, HK2, HLA-A, HLCS, HM13, HMGCR, HMOX1, HMOX2, HNRNPF, HNRNPK, HNRNPU, HS1BP3, HSP90AA1, HSP90AB1, HSP90B1, HSPA5, HSPA8, HSPA9, HSPB1, HSPD1, HSPH1, HUWE1, IARS2, IDH1, IFIT5, IGBP1, IGF2BP2, IGF2R, INF2, INPP5F, INPPL1, IP6K1, IPO5, IPO7, IRAK1, ITGB1, ITPR1, ITPR3, ITPRIP, IVL, JMJD1C, JPT1, JUP, KANK2, KCNMA1, KEAP1, KHSRP, KIAA1217, KIDINS220, KIF13A, KIF13B, KIF15, KIF3B, KIF5B, KLC1, KPNB1, KPRP, KTN1, KYNU, LARP1, LASP1, LBR, LDHA, LDHB, LEMD3, LIMA1, LIMD1, LIMS1, LMAN1, LNPEP, LPCAT1, LPP, LPXN, LRBA, LRP1, LRP8, LRRC59, LRRFIP1, LSG1, LSM14A, LTAP1, LUC7L2, LUC7L3, LYPLA2, LYSMD3, LYZ, LZTS2, MACF1, MACO1, MAGED1, MAGED2, MAP1A, MAP1B, MAP4, MAP4K4, MAP4K5, MAP7D1, MAP7D3, MAPRE1, MAPRE2, MAVS, MBOAT2, MBOAT7, MCAM, MCCC1, MCTP2, MEAK7, MFF, MFHAS1, MIA3, MICAL2, MICAL3, MICALL1, MIEF1, MIGA2, MLPH, MMGT1, MOB3A, MON2, MOSPD2, MPP1, MRTFB, MSN, MTDH, MTFR1, MTFR2, MTHFD1, MTMR6, MVP, MXRA7, MYH9, MYLK, MYO1B, MYO1E, MYO5A, MYO9B, MYOF, N4BP1, NAA50, NACA, NAMPT, NAP1L1, NAP1L4, NBAS, NBR1, NCCRP1, NCK1, NCK2, NDC1, NDRG1, NDRG3, NECTIN2, NECTIN3, NEK9, NFXL1, NIBAN1, NIBAN2, NMT1, NOLC1, NONO, NOTCH2, NPLOC4, NR3C1, NRBF2, NSDHL, NSFL1C, NUCLEOLIN, NUDC, NUDCD3, NUDT5, NUMB, NUMBL, NUP153, NUP155, NUP214, NUP98, OCIAD1, OCIAD2, OCRL, ODR4, OGA, OSBP, OSBPL11, OSBPL2, OSBPL3, OSBPL5, OSBPL6, OSBPL8, OSBPL9, OTUD4, OXSR1, P4HB, PA2G4, PACS1, PAICS, PAK2, PAK4, PALM2AKAP2, PALMD, PARP4, PATL1, PBXIP1, PC, PCBP1, PCBP2, PCCA, PCMT1, PCNP, PCYT1A, PDAP1, PDCD5, PDCD6IP, PDCL, PDIA3, PDIA4, PDIA6, PDLIM1, PDLIM5, PDLIM7, PDXDC1, PDZD8, PDZRN3, PEA15, PEBP1, PEX1, PEX11B, PEX13, PEX14, PEX16, PEX19, PEX3, PFKP, PFN1, PFN2, PGK1, PGRMC1, PGRMC2, PHACTR4, PICALM, PIGB, PIGU, PIP4K2A, PITPNM1, PJA1, PJA2, PKD2, PKM, PKMYT1, PKP1, PLA2G4A, PLEC, PLEKHA5, PLIN3, PLOD2, PLS3, POR, PPFIBP1, PPIB, PPP1R37, PPP2R3A, PPP6R1, PPP6R3, PRAF2, PRDX1, PRDX6, PREB, PRKAR2A, PRKDC, PRMT7, PRPF38B, PRPF40A, PRRC2A, PRRC2C, PSD3, PSMC1, PSMC2, PSMD1, PSMD12, PSMD2, PSMD3, PSMD4, PSMD8, PTDSS1, PTK2, PTPN1, PTPN11, PTPN12, PTPN2, PTPN23, PUF60, PUM1, PXN, R3HDM1, R3HDM2, RAB11FIP5, RAB1A, RAB27A, RAB27B, RAB29, RAB32, RAB3B, RAB3GAP1, RAB3GAP2, RAB7A, RABGAP1L, RABL3, RAI14, RAN, RANBP2, RANBP3, RANBP6, RANGAP1, RAPGEF6, RAPH1, RARS1, RASA1, RBM26, RBM39, RBMS1, RC3H2, RCN1, RDX, REEP4, REEP5, RER1, RETREG1, RETREG2, RHOA, RHOT2, RIC8A, RIN1, RINT1, RIPK1, RIPK2, RMDN3, RNF121, RNF185, RNF213, ROCK1, RPAP3, RPL13, RPL14, RPL15, RPL18, RPL18A, RPL19, RPL23A, RPL27, RPL27A, RPL28, RPL29, RPL3, RPL31, RPL34, RPL35A, RPL4, RPL5, RPL6, RPL7, RPL7A, RPL8, RPN1, RPS13, RPS14, RPS18, RPS19, RPS2, RPS23, RPS3A, RPS5, RPS6, RPS6KA3, RPS8, RPS9, RRBP1, RSRC1, RSRC2, RTN1, RTN3, RTN4, RUFY1, RUSF1, RUVBL1, S100A10, S100A11, SAAL1, SACK1G, SAP30BP, SAR1A, SBSN, SCAMP1, SCD5, SCFD1, SCYL1, SCYL2, SCYL3, SDCBP, SEC16A, SEC22B, SEC23IP, SEC24A, SEC24B, SEC24D, SEC31A, SEC61A1, SEC62, SEC63, SELENOS, SENP2, SERBP1, SERPINB12, SERPINH1, SGMS1, SGSM3, SGTA, SH3BP5L, SH3D19, SH3GL1, SH3KBP1, SH3PXD2B, SH3RF1, SHB, SHCBP1, SIN3B, SIPA1L3, SIRT2, SLAIN2, SLC12A2, SLC12A4, SLC16A3, SLC1A5, SLC25A46, SLC27A4, SLC30A6, SLC30A7, SLC33A1, SLC35A2, SLC38A1, SLC39A14, SLC39A7, SLC3A2, SLC4A2, SLC4A7, SLC6A15, SLC6A6, SLC75A1, SLC9A1, SLK, SMAP1, SMAP2, SMCR8, SMIM12, SMPD2, SMPD4, SNAP29, SND1, SNX1, SNX13, SNX14, SNX19, SNX2, SNX29, SNX3, SNX6, SNX9, SOAT1, SPAG9, SPART, SPCS1, SPCS2, SPDL1, SPEG, SPRR1A, SPTLC1, SPTLC3, SQSTM1, SRP54, SRP68, SRP72, SRPRA, SRPRB, SRRM2, SRSF1, SRSF2, SRSF3, SRSF6, SRSF7, SSH3, STAM, STAM2, STAMBP, STAT1, STAT2, STAT3, STBD1, STEAP3, STIM1, STIM2, STIP1, STK38, STMN1, STRAP, STT3B, STX10, STX5, STX8, STXBP5, SUB1, SUGT1, SURF4, SV2A, SWAP70, SYAP1, SYNE3, SYNJ1, SYNJ2, SYTL4, SYVN1, TAB2, TACC1, TAGLN2, TANC1, TANGO6, TAOK2, TAOK3, TAPT1, TBC1D10B, TBC1D15, TBC1D20, TBC1D23, TBC1D2B, TBC1D4, TBC1D5, TBC1D8, TBC1D8B, TBL2, TCHP, TCOF1, TCP1, TDRKH, TECR, TEX2, TEX264, TF, TGM1, TGM3, TGOLN2, TIMMDC1, TIPRL, TJP1, TJP2, TKT, TLN1, TLN2, TMCO1, TMCO4, TMED8, TMEM115, TMEM131, TMEM161A, TMEM209, TMEM214, TMEM263, TMEM43, TMEM87A, TMEM87B, TMF1, TMOD3, TMPO, TMSB4X, TMX1, TMX3, TMX4, TNIP1, TNPO2, TNRC6A, TNRC6B, TNS3, TOMM34, TOMM70, TOR1AIP1, TOR1AIP2, TP53BP2, TPD52L2, TPI1, TPR, TPT1, TRAM1, TRAM2, TRAPPC8, TRIM13, TRIM25, TRIM4, TRIO, TRIP11, TRIP12, TRIP6, TRIR, TTC1, TUBA4A, TUBB, TUBB4B, TUFM, TWF1, TWF2, TXN, TXNDC9, U2AF1, U2AF2, UBAP1, UBAP2, UBAP2L, UBE2J1, UBE2M, UBE2O, UBE3A, UBFD1, UBIAD1, UBL4A, UBQLN1, UBQLN4, UBR4, UBXN4, UFL1, UGT8, UNC13B, UNC45A, UNC93B1, USE1, USO1, USP14, USP15, USP20, USP24, USP30, USP32, USP33, USP47, USP5, USP54, USP8, UTRN, VAMP3, VANGL1, VAPA, VAPB, VAT1, VAT1L, VCL, VCP, VCPIP1, VEZT, VIM, VKORC1L1, VMA12, VMA22, VMP1, VPS13A, VPS13B, VPS13C, VPS13D, VPS33B, VPS45, VRK2, WARS1, WDR41, WDR44, WDR45, WFS1, WIPI1, WIPI2, WLS, WWOX, XIAP, XPO1, XRN1, YBX1, YIF1A, YKT6, YTHDF1, YTHDF2, YTHDF3, YWHAB, YWHAE, YWHAQ, YWHAZ, ZBTB33, ZC3H15, ZC3H4, ZC3H7A, ZC3HAV1, ZDHHC13, ZFPL1, ZFYVE16, ZRANB2, ZYX

Column: 41467_2025_57405_MOESM3_ESM.xlsx-enriched_proteins-Split_BioID
Genes (85): ACACB, ACSL3, AHNAK, AHNAK2, ALDOA, ANKLE2, ANO10, ANXA1, ARHGDIA, ATL3, ATP2A2, ATP5F1B, AUP1, BCAP31, CALD1, CAV1, CCDC47, CCT3, CCT8, CD44, CISD2, CKAP4, CLCC1, CORO1B, CTTN, DCBLD2, DCD, EEF2, EGFR, EMD, ESYT1, ESYT2, GANAB, GORASP2, H1-5, ITGB1, LBR, LDHA, LEMD3, LSG1, LYPLA2, MBOAT7, MTHFD1, MXRA7, MYH9, NAMPT, NOLC1, NUDC, P4HB, PC, PFKP, PGRMC2, PTPN1, RAB1A, RAB7A, RPL19, RPL27A, RPN1, RRBP1, RTN4, SEC22B, SLC30A7, SMPD4, SRPRA, SRSF3, STIM1, STT3B, TACC1, TAGLN2, TBC1D10B, TCOF1, TECR, TEX264, TGM1, TLN1, TMPO, TMX1, TOR1AIP1, UBXN4, VAPA, VAPB, VMA12, WWOX, YKT6, ZC3HAV1

Column: 41467_2025_57405_MOESM3_ESM.xlsx-enriched_proteins-Mito_BioID
Genes (605): AAK1, AARS1, ABCD3, ACBD3, ACBD5, ACSL3, ACSL4, ACTN4, ADD3, AFDN, AFG3L2, AGFG1, AHNAK, AHNAK2, AHSA1, AKAP1, AKAP11, AKAP12, ALDH3A2, ALDOA, ANKLE2, ANKRD17, ANO10, ANO6, ANXA1, ANXA5, AP3B1, AP3D1, APBB1, APBB2, ARCN1, ARFGAP1, ARFGAP3, ARGLU1, ARHGAP1, ARHGAP21, ARHGAP35, ARL6IP4, ARMC10, ARMCX1, ARMCX2, ARMCX3, ARPC2, ASPH, ATAD1, ATG2B, ATL3, ATP13A1, ATP1A1, ATP2A2, ATP2B1, ATP5F1A, ATP5F1B, ATP6V1A, ATPAF1, ATXN2L, AUP1, BAG3, BASP1, BCAP31, BCL2L13, BICC1, BNIP3, BNIP3L, BUB1B, BZW1, C1orf94, C2CD2, CACYBP, CALD1, CALR, CALU, CAMSAP1, CAMSAP2, CANX, CAP1, CAST, CCDC47, CCDC50, CCT3, CCT8, CD2AP, CD44, CDC37, CDKAL1, CDV3, CELF1, CEND1, CEP170, CEP192, CERS6, CHMP2B, CHMP4B, CHMP5, CHMP7, CHP1, CIAPIN1, CIP2A, CISD1, CISD2, CKAP4, CKAP5, CLCC1, CLIC1, CLINT1, CNN2, CNOT12, COPB1, COPB2, COPG1, COPG2, COPRS, CORO1B, CORO1C, CPSF3, CPT1A, CRK, CRKL, CRYBG3, CSDE1, CSPG4, CSRP1, CSTPP1, CTNND1, CTPS1, CTTN, CYB5B, CYB5R1, CYB5R3, CYLD, DBNL, DCBLD2, DDX46, DENND4C, DHRS7, DLG1, DLG5, DNAJA2, DNAJB1, DNAJC1, DNAJC7, DNM1L, DNMBP, DOCK10, DPYSL2, DPYSL4, DSG1, DSP, DST, DVL2, DVL3, EEF2, EFHD2, EGFR, EGLN1, EHBP1, EHBP1L1, EHD1, EIF2A, EIF2AK3, EIF4B, EIF4ENIF1, EIF4G1, EIF4G2, EIF4H, EIF5, ELOVL5, ELP4, EMC7, EMC8, EMD, ENO1, ENTR1, EPB41L2, EPHA2, EPS15L1, ERBIN, ERC1, ERGIC1, ERRFI1, ESYT1, ESYT2, EXOC4, EZR, FAF2, FAM114A1, FAM114A2, FAM91A1, FASN, FBXL4, FHOD1, FKBP8, FLNA, FLNB, FLNC, FUBP3, FUNDC2, G6PD, GAK, GAPVD1, GCN1, GEMIN5, GFPT2, GIGYF2, GOLGA5, GOPC, GORASP2, GOSR1, GOSR2, GPAT4, GSDME, HAUS6, HBS1L, HCFC1, HDLBP, HGS, HK1, HK2, HLCS, HM13, HMOX1, HMOX2, HNRNPF, HNRNPK, HSP90AA1, HSP90AB1, HSP90B1, HSPA5, HSPA8, HSPA9, HSPB1, HSPD1, HSPH1, IARS2, IFIT5, IGBP1, IGF2BP2, IGF2R, INF2, IPO7, ITGB1, ITPR1, JMJD1C, JUP, KANK2, KCNMA1, KHSRP, KIAA1217, KIF13B, KIF3B, KIF5B, KLC1, KPNB1, KPRP, KTN1, LARP1, LASP1, LBR, LDHA, LEMD3, LIMA1, LIMD1, LMAN1, LPP, LPXN, LRBA, LRRC59, LRRFIP1, LSG1, LSM14A, LUC7L2, LYPLA2, LZTS2, MACF1, MACO1, MAGED1, MAP1A, MAP1B, MAP4, MAP4K4, MAP7D1, MAP7D3, MAPRE2, MAVS, MBOAT7, MFF, MIA3, MICAL2, MIEF1, MIGA2, MLPH, MOB3A, MRTFB, MSN, MTDH, MTFR1, MTFR2, MTMR6, MVP, MXRA7, MYH9, MYO1E, MYO9B, MYOF, N4BP1, NAP1L1, NAP1L4, NCK1, NDRG1, NECTIN2, NECTIN3, NIBAN1, NIBAN2, NOLC1, NONO, NOTCH2, NPLOC4, NR3C1, NRBF2, NSFL1C, NUDC, NUDCD3, NUMB, NUMBL, NUP155, NUP214, OCIAD1, OCIAD2, OTUD4, P4HB, PACS1, PAK4, PALM2AKAP2, PALMD, PARP4, PATL1, PBXIP1, PC, PCBP1, PCBP2, PCCA, PCMT1, PCNP, PCYT1A, PDAP1, PDCL, PDIA3, PDIA4, PDIA6, PDLIM1, PDLIM5, PDLIM7, PDXDC1, PDZD8, PEBP1, PEX1, PEX11B, PEX13, PEX14, PEX19, PEX3, PFKP, PFN1, PFN2, PGK1, PGRMC1, PGRMC2, PHACTR4, PICALM, PJA1, PJA2, PKM, PLEKHA5, PLIN3, PLOD2, PLS3, POR, PPFIBP1, PPIB, PPP2R3A, PPP6R3, PRDX1, PRDX6, PREB, PRKAR2A, PRKDC, PRRC2A, PRRC2C, PSMC1, PSMC2, PSMD1, PSMD2, PSMD4, PTPN1, PTPN12, PTPN2, PTPN23, PUM1, PXN, R3HDM1, R3HDM2, RAB11FIP5, RAB1A, RAB27A, RAB27B, RAB29, RAB3B, RAB3GAP1, RAB3GAP2, RAB7A, RABL3, RAI14, RAN, RANBP2, RANBP3, RANBP6, RANGAP1, RAPH1, RARS1, RBM26, RBM39, RBMS1, RC3H2, RCN1, RETREG1, RHOT2, RIC8A, RNF213, RPL13, RPL14, RPL15, RPL18, RPL18A, RPL19, RPL27A, RPL29, RPL31, RPL4, RPL6, RPL7A, RPL8, RPN1, RPS3A, RRBP1, RTN1, RTN4, RUVBL1, S100A11, SAAL1, SAP30BP, SCYL1, SCYL2, SDCBP, SEC16A, SEC22B, SEC23IP, SEC24B, SEC31A, SEC62, SEC63, SENP2, SERBP1, SERPINH1, SH3D19, SH3GL1, SH3KBP1, SHCBP1, SIN3B, SIPA1L3, SLC12A4, SLC1A5, SLC25A46, SLC30A7, SLC39A14, SLC3A2, SLC4A7, SLC6A6, SLK, SMAP2, SMIM12, SMPD4, SNAP29, SND1, SNX1, SNX9, SOAT1, SPAG9, SPART, SPCS2, SPEG, SPTLC1, SPTLC3, SQSTM1, SRP68, SRPRA, SRSF2, STAT1, STBD1, STEAP3, STIM1, STIM2, STIP1, STMN1, STT3B, STX5, SUB1, SUGT1, SURF4, SWAP70, SYAP1, SYNJ2, SYTL4, TAB2, TACC1, TAGLN2, TANC1, TBC1D15, TBC1D5, TBC1D8, TCHP, TCOF1, TDRKH, TECR, TEX2, TEX264, TIMMDC1, TIPRL, TJP1, TJP2, TKT, TLN1, TMEM263, TMOD3, TMPO, TMX1, TNIP1, TNRC6A, TNRC6B, TOMM70, TOR1AIP1, TOR1AIP2, TPD52L2, TPI1, TPR, TPT1, TRIM13, TRIO, TRIP11, TUBB4B, TUFM, TWF2, UBAP2, UBAP2L, UBE2J1, UBE2M, UBE2O, UBIAD1, UBXN4, UFL1, UNC45A, USP14, USP15, USP30, USP33, USP54, UTRN, VAMP3, VANGL1, VAPA, VAPB, VAT1, VCL, VCP, VCPIP1, VEZT, VIM, VKORC1L1, VMA12, VPS13A, VPS13C, VPS13D, VRK2, WARS1, WDR44, WIPI1, WIPI2, WLS, WWOX, XIAP, XRN1, YBX1, YIF1A, YKT6, YTHDF1, YTHDF2, YTHDF3, YWHAB, YWHAE, ZBTB33, ZC3H15, ZC3H7A, ZC3HAV1, ZFPL1, ZRANB2, ZYX

Column: 41467_2025_57405_MOESM3_ESM.xlsx-enriched_proteins-LD-BioID
Genes (932): AAK1, AARS1, ABCC1, ABCD3, ABCF2, ABCF3, ABHD12, ABR, ACBD3, ACBD5, ACO1, ACSL3, ACSL4, ACTN4, ADCY9, ADD1, ADD3, AFDN, AFG3L2, AGFG1, AHNAK, AHNAK2, AHSA1, AIG1, AKAP1, AKAP11, AKAP12, ALDH3A2, ALDOA, ALG13, AMFR, ANKHD1, ANKLE2, ANKMY2, ANKRD13A, ANKRD17, ANKS1A, ANO10, ANO6, ANO8, ANXA1, ANXA5, ANXA6, AP1G1, AP3B1, AP3D1, AP4E1, APBB1, APBB2, ARCN1, AREL1, ARF4, ARF5, ARFGAP1, ARFGAP2, ARFGAP3, ARFGEF1, ARFGEF2, ARFIP1, ARFIP2, ARGLU1, ARHGAP1, ARHGAP12, ARHGAP21, ARHGAP31, ARHGAP35, ARHGEF10, ARHGEF12, ARL3, ARL6IP5, ARMC10, ARMCX2, ARMCX3, ARPC2, ASAP1, ASPH, ATAD1, ATG2A, ATG2B, ATG3, ATL1, ATL3, ATP13A1, ATP13A3, ATP1A1, ATP2A2, ATP2B1, ATP2B4, ATP2C1, ATP5F1B, ATP6AP2, ATP6V1A, ATP6V1B2, ATPAF1, ATXN2L, AUP1, AVL9, BAG3, BASP1, BCAP29, BCAP31, BCAR1, BCL2L13, BET1L, BICD2, BIRC6, BLTP3B, BNIP3, BNIP3L, BSDC1, BUB1B, C2CD2, C2CD2L, CACYBP, CALD1, CALU, CAMK4, CAMLG, CAMSAP1, CAMSAP2, CANT1, CANX, CAP1, CAPG, CAPN2, CAPZA1, CAPZB, CARMIL1, CAST, CAV1, CBL, CCDC25, CCDC43, CCDC47, CCDC50, CCPG1, CCT2, CCT6A, CCT8, CD2AP, CD44, CDC37, CDCA3, CDK5RAP3, CDKAL1, CDV3, CELF1, CEND1, CEP170, CEP192, CERS6, CFAP36, CHMP2B, CHMP4B, CHMP5, CHMP7, CHORDC1, CHP1, CHPT1, CIAPIN1, CIP2A, CISD1, CISD2, CKAP4, CKAP5, CLCC1, CLCN2, CLCN7, CLGN, CLIC1, CLIC4, CLINT1, CLMN, CLPTM1, CNN2, CNN3, CNOT12, COG4, COPA, COPB1, COPB2, COPG1, COPG2, COPRS, CORO1B, CORO1C, CPD, CPNE3, CPSF3, CPT1A, CRK, CRKL, CRYBG3, CSDE1, CSE1L, CSPG4, CSRP1, CSTF2T, CSTPP1, CTNND1, CTPS1, CTTN, CUX1, CYB5A, CYB5B, CYB5R1, CYB5R3, CYLD, CYP51A1, DAB2, DBNL, DCBLD2, DDHD2, DDR2, DDRGK1, DDX46, DENND4C, DHCR7, DHRS7, DHX29, DIP2A, DLG1, DLG5, DLGAP5, DNAJA1, DNAJA2, DNAJB1, DNAJB12, DNAJC1, DNAJC13, DNAJC16, DNAJC7, DNM1L, DNMBP, DOCK10, DOCK7, DOK1, DPY19L1, DPYSL2, DPYSL3, DPYSL4, DSG1, DSP, DST, DVL2, DVL3, DYNC1H1, EEF2, EFHD2, EGFR, EGLN1, EHBP1, EHBP1L1, EHD1, EI24, EIF2A, EIF2AK3, EIF2B2, EIF4B, EIF4ENIF1, EIF4G1, EIF4G2, EIF4G3, EIF4H, EIF5, EIF5B, ELOC, ELOVL5, ELP4, EMC7, EMC8, EMD, ENO1, EPB41, EPB41L1, EPB41L2, EPG5, EPHA2, EPS15, EPS15L1, ERBIN, ERC1, ERCC6L, ERGIC1, ERRFI1, ESYT1, ESYT2, ETF1, ETFA, ETFB, EXOC4, EXOC5, EZR, FAF2, FAM114A1, FAM114A2, FAM177A1, FAM91A1, FASN, FDFT1, FERMT2, FHOD1, FKBP8, FLNA, FLNB, FLNC, FNDC3A, FNDC3B, FUBP3, G3BP1, G6PD, GAK, GAPDH, GAPVD1, GBA2, GBF1, GCC1, GCN1, GEMIN5, GFPT2, GGA3, GGT7, GIGYF2, GJA1, GMPS, GOLGA3, GOLGA5, GOPC, GORAB, GORASP2, GOSR1, GOSR2, GPAT4, GSDME, GSPT1, GYG1, HAUS6, HBS1L, HDLBP, HERC1, HERPUD1, HGS, HK1, HK2, HLA-A, HLCS, HM13, HMGCR, HMOX1, HMOX2, HNRNPK, HS1BP3, HSP90AA1, HSP90AB1, HSP90B1, HSPA5, HSPA8, HSPB1, HSPD1, HSPH1, HUWE1, IDH1, IFIT5, IGBP1, IGF2BP2, IGF2R, INF2, INPP5F, INPPL1, IP6K1, IPO5, IPO7, IRAK1, ITGB1, ITPR1, ITPR3, ITPRIP, JMJD1C, JPT1, JUP, KANK2, KCNMA1, KEAP1, KIAA1217, KIDINS220, KIF13A, KIF13B, KIF15, KIF3B, KIF5B, KLC1, KPNB1, KPRP, KTN1, KYNU, LARP1, LASP1, LBR, LDHA, LEMD3, LIMA1, LIMD1, LIMS1, LMAN1, LNPEP, LPCAT1, LPP, LPXN, LRBA, LRP1, LRP8, LRRC59, LRRFIP1, LSG1, LTAP1, LYPLA2, LYSMD3, MACF1, MACO1, MAGED1, MAGED2, MAP1A, MAP1B, MAP4, MAP4K4, MAP4K5, MAP7D3, MAPRE1, MAPRE2, MAVS, MBOAT2, MBOAT7, MCAM, MCTP2, MEAK7, MFF, MFHAS1, MIA3, MICAL2, MICAL3, MICALL1, MLPH, MMGT1, MOB3A, MON2, MOSPD2, MPP1, MRTFB, MSN, MTDH, MTFR1, MTMR6, MVP, MXRA7, MYH9, MYLK, MYO1B, MYO1E, MYO5A, MYO9B, MYOF, N4BP1, NAA50, NAP1L1, NAP1L4, NBAS, NBR1, NCK1, NCK2, NDC1, NDRG1, NDRG3, NECTIN2, NEK9, NFXL1, NIBAN1, NIBAN2, NMT1, NOLC1, NOTCH2, NPLOC4, NR3C1, NRBF2, NSDHL, NSFL1C, NUDC, NUDCD3, NUDT5, NUMB, NUMBL, NUP153, NUP155, NUP214, NUP98, OCIAD1, OCRL, ODR4, OGA, OSBP, OSBPL11, OSBPL2, OSBPL3, OSBPL5, OSBPL6, OSBPL8, OSBPL9, OTUD4, OXSR1, P4HB, PA2G4, PACS1, PAICS, PAK2, PAK4, PALM2AKAP2, PALMD, PARP4, PATL1, PBXIP1, PC, PCBP1, PCBP2, PCCA, PCMT1, PCNP, PDAP1, PDCD5, PDCD6IP, PDCL, PDIA3, PDLIM1, PDLIM5, PDLIM7, PDXDC1, PDZD8, PDZRN3, PEA15, PEBP1, PEX11B, PEX13, PEX14, PEX16, PEX19, PEX3, PFKP, PFN1, PFN2, PGK1, PGRMC1, PGRMC2, PHACTR4, PICALM, PIGB, PIGU, PIP4K2A, PITPNM1, PJA1, PJA2, PKD2, PKM, PKMYT1, PLA2G4A, PLIN3, PLS3, POR, PPFIBP1, PPP1R37, PPP2R3A, PPP6R1, PPP6R3, PRAF2, PRDX1, PRDX6, PREB, PRKAR2A, PRKDC, PRMT7, PRRC2A, PRRC2C, PSD3, PSMC1, PSMC2, PSMD1, PSMD12, PSMD2, PSMD3, PSMD4, PSMD8, PTDSS1, PTK2, PTPN1, PTPN11, PTPN12, PTPN2, PTPN23, PUF60, PUM1, PXN, RAB11FIP5, RAB1A, RAB27A, RAB27B, RAB29, RAB32, RAB3B, RAB3GAP1, RAB3GAP2, RAB7A, RABGAP1L, RABL3, RAI14, RAN, RANBP2, RANBP3, RANGAP1, RAPGEF6, RAPH1, RARS1, RASA1, RBM26, RBM39, RDX, REEP4, REEP5, RER1, RETREG1, RETREG2, RHOT2, RIC8A, RIN1, RINT1, RIPK1, RIPK2, RMDN3, RNF121, RNF185, RNF213, ROCK1, RPAP3, RPL27A, RPN1, RPS6KA3, RPS8, RRBP1, RTN1, RTN3, RTN4, RUFY1, RUSF1, RUVBL1, S100A10, S100A11, SAAL1, SACK1G, SAP30BP, SAR1A, SCAMP1, SCD5, SCFD1, SCYL1, SCYL2, SCYL3, SDCBP, SEC16A, SEC22B, SEC23IP, SEC24A, SEC24B, SEC24D, SEC31A, SEC61A1, SEC62, SEC63, SELENOS, SENP2, SERBP1, SGMS1, SGSM3, SGTA, SH3BP5L, SH3D19, SH3GL1, SH3KBP1, SH3PXD2B, SH3RF1, SHB, SHCBP1, SIN3B, SIRT2, SLAIN2, SLC12A2, SLC12A4, SLC16A3, SLC1A5, SLC25A46, SLC27A4, SLC30A6, SLC30A7, SLC33A1, SLC35A2, SLC38A1, SLC39A14, SLC39A7, SLC3A2, SLC4A2, SLC4A7, SLC6A15, SLC6A6, SLC75A1, SLC9A1, SLK, SMAP1, SMAP2, SMCR8, SMIM12, SMPD2, SMPD4, SNAP29, SND1, SNX1, SNX13, SNX14, SNX19, SNX2, SNX29, SNX3, SNX6, SNX9, SOAT1, SPAG9, SPART, SPCS1, SPCS2, SPDL1, SPEG, SPTLC1, SPTLC3, SQSTM1, SRP54, SRP68, SRP72, SRPRA, SRPRB, SRSF2, SSH3, STAM, STAM2, STAMBP, STAT1, STAT2, STAT3, STBD1, STEAP3, STIM1, STIM2, STIP1, STK38, STMN1, STRAP, STT3B, STX10, STX5, STX8, STXBP5, SUB1, SUGT1, SURF4, SV2A, SWAP70, SYAP1, SYNE3, SYNJ1, SYNJ2, SYTL4, SYVN1, TACC1, TAGLN2, TANC1, TANGO6, TAOK2, TAOK3, TAPT1, TBC1D10B, TBC1D15, TBC1D20, TBC1D23, TBC1D2B, TBC1D4, TBC1D5, TBC1D8, TBC1D8B, TBL2, TCHP, TCP1, TDRKH, TEX2, TEX264, TF, TGOLN2, TIPRL, TJP1, TJP2, TKT, TLN1, TLN2, TMCO1, TMCO4, TMED8, TMEM115, TMEM131, TMEM161A, TMEM209, TMEM214, TMEM263, TMEM43, TMEM87A, TMEM87B, TMF1, TMOD3, TMPO, TMSB4X, TMX1, TMX3, TMX4, TNIP1, TNPO2, TNRC6B, TNS3, TOMM34, TOR1AIP1, TOR1AIP2, TP53BP2, TPD52L2, TPR, TRAM1, TRAM2, TRAPPC8, TRIM13, TRIM25, TRIM4, TRIO, TRIP11, TRIP12, TRIP6, TRIR, TTC1, TUBA4A, TUBB, TUBB4B, TWF1, TWF2, TXNDC9, UBAP1, UBAP2, UBAP2L, UBE2J1, UBE2M, UBE2O, UBE3A, UBFD1, UBIAD1, UBL4A, UBQLN1, UBQLN4, UBR4, UBXN4, UFL1, UGT8, UNC13B, UNC45A, UNC93B1, USE1, USO1, USP14, USP15, USP20, USP24, USP30, USP32, USP33, USP47, USP5, USP8, UTRN, VAMP3, VANGL1, VAPA, VAPB, VAT1, VAT1L, VCL, VCP, VCPIP1, VEZT, VKORC1L1, VMA12, VMA22, VMP1, VPS13A, VPS13B, VPS13C, VPS13D, VPS33B, VPS45, VRK2, WARS1, WDR41, WDR44, WDR45, WFS1, WIPI1, WIPI2, WLS, WWOX, XIAP, XPO1, XRN1, YBX1, YIF1A, YKT6, YTHDF1, YTHDF2, YTHDF3, YWHAQ, ZBTB33, ZC3H15, ZC3H7A, ZC3HAV1, ZDHHC13, ZFPL1, ZFYVE16, ZYX
